Paper: PMC10879545
Source: Rummagene, which extracts columns of genes from supplementary tables. Genes are given as human symbols even where the study used another organism, and not in the table's order.

Column: fimmu-15-1328212.nxml-Table_2-Protein_name
Genes (73): MCM6, HBD, ACLY, FAS, SRP19, DCTN1, ABCE1, CPSF7, PRKDC, GMPPA, RBP2, ERVMER34-1, HMGN1, COPB1, VPS35, TXLNA, PKN1, DDB1, CYB5A, CLTC, SERPINA3, NUF2, SHC1, INF2, RAB18, UBR4, SRPRB, LDHA, EFEMP1, UBA6, MMRN1, PCBP2, HNRNPU, GNAI2, SUPT5H, LRCH4, TRIM4, ZYX, A2M, CBL, CUL4A, STOM, CDC42, SIPA1, PECAM1, VPS29, LBP, DERA, UCHL5, IPO7, UBAP2, AP1B1, GFPT1, FN1, TAF15, KHSRP, COPA, ALDH18A1, ELMO1, KRT16, UBE2O, F5, PREX1, FERMT3, COPB2, SRP68, RAD50, DDI2, S100A8, FLII, ALDH16A1, S100A9, DNM2

Column: fimmu-15-1328212.nxml-Table_2-GeneName
Genes (118): INF2, CLTC, TARS1, TOR1AIP1, PECAM1, FLII, UBE2O, CAPRIN1, YTHDF2, CAD, LBP, COPB2, ATIC, DERA, GCA, CTNNA2, HBD, DNAJC5, SIPA1, ARFGAP2, COXFA4, UBAP2, TXLNA, MMRN1, SRP19, UBAP2L, PSMD13, RAD23B, GET3, PSMD14, KRT16, ALDH18A1, VPS29, SHC1, DNM2, LRCH4, ACLY, GNAI2, AFM, TRIM4, SRPRB, PGD, COPA, EMILIN1, RAD50, ALDH16A1, A2M, GMPPA, FASN, STOM, LDHA, CPSF7, COPB1, ITGB1, F5, SLC39A14, LYZ, PRKDC, BNIP2, TCP1, MRPL46, CBL, UBA6, UCHL5, NUF2, CTPS1, EFEMP1, FERMT3, SAMHD1, SUCLG2, RANBP2, CDC42, PSMB2, CUL4A, CYB5A, ATP5F1C, PRKAR1A, RAB18, SPTB, SEC24C, S100A8, ABCE1, SERPINA3, DDB1, SNRNP200, RPL27A, DCTN1, HMGN1, PREX1, ELMO1, TAF15, SRP68, AP1B1, SF1, YWHAZ, S100A9, IPO7, GFPT1, PCBP2, VPS35, MYBBP1A, EPRS1, PKN1, DDI2, PDLIM7, EEF1D, NUP205, KHSRP, ZYX, UBR4, SERPINA4, SUPT5H, HPX, MCM6, FN1, RARS1, HNRNPU, DYNC1H1
